Paper: PMC8679499
Source: Rummagene, which extracts columns of genes from supplementary tables. Genes are given as human symbols even where the study used another organism, and not in the table's order.

Column: main.nxml--ID
Caption: together with its standard deviation (σ AUC) are shown in Table 6, Table 7, **Table 8**  COVID-19 speech classifier performance: For the Coswara (fast and normal speech) and the ComParE speech the highest AUCs were 0.893, 0.861 and 0.923 respectively and achieved by a Resnet50 trained by transfer learning in the first two cases and an SVM using with bottleneck features in the third caseSensS1S2S3S4S5S6S7S8S9S10S11S12S13S14S15S16S17S18S19S20S21S22S23S24S25S26S27S28S29S30S31S32
Genes (19): FAU, HTR1E, PSMD1, RPS13, RPS15, RPS16, RPS17, RPS18, RPS19, RPS20, RPS21, RPS23, RPS24, RPS25, RPS26, RPS27, RPS28, RPS29, RPS5
